Paper: PMC11166946
Gene lists read by software from the paper's tables and supplementary files (Rummagene). Names were converted to human gene symbols, whatever the organism studied; row order is not kept.

Column: 41598_2024_Article_57948.nxml-Table_2-Gene_name; 41598_2024_Article_57948.nxml-Table_2-Human_Gene_stable_ID
Genes (42): FGF21, FASLG, CAPN11, HIF3A, EPAS1, IGFBP6, ARG2, CRP, FNDC5, FAS, IL6, CNTF, FREM2, CMKLR2, ACE, BCL2L1, CCL11, HIF1A, IL17A, CYP27B1, ACTN3, BDNF, IL10, AGT, B2M, IL4, ADH4, HMOX2, CXCL12, IL7, CALU, EGLN3, FGF23, AKT1, GDF15, CX3CL1, IFNG, CXCL10, ATXN2, CALR, ACE2, AHCY

Column: 41598_2024_57948_MOESM1_ESM.docx-0-Human_Gene_name; 41598_2024_57948_MOESM1_ESM.docx-0-Gene_stable_ID
Genes (82): PLAU, IL6, NOS3, TGFB1, RP1L1, BCL2L1, LGALS3, TMEM245, SNX14, KL, AGT, IFNG, IL10, IGFBP6, CYP27B1, MBIP, PGLYRP3, CNTF, SIRT1, MSTN, ADH4, GDF15, SOD2, FGF23, VDR, CCL11, KDR, OAZ1, IL7, RGN, LEP, AHCY, FNDC5, ARG2, CALU, FREM2, FGF21, HMOX2, CX3CL1, IVL, HIF3A, REV1, EPAS1, PAX5, B2M, BDNF, AKT1, ACE2, PPARD, TXNRD1, JAG1, CMKLR2, CAPN11, SH3GL3, NOS2, MAS1, LMBR1, ATXN2, EGLN3, IL17A, VCAN, CRP, TEX38, VIM, PMAIP1, CALR, NFE2L2, ACTN3, FAS, IL4, PPARGC1A, SESN2, HIF1A, TP53, FASLG, MTOR, ACE, CXCL10, CXCL12, RAD51AP2, KRT18, PTGS2

Column: 41598_2024_57948_MOESM2_ESM.xlsx-Humans_OSD_Intersection-Unique_genes_to_Endothelial_Cells_OSD_52
Genes (20): FGF21, RP1L1, FAS, CAPN11, LMBR1, PLAU, CYP27B1, EPAS1, LGALS3, AKT1, TGFB1, EGLN3, OAZ1, PMAIP1, SNX14, BDNF, IL6, CALU, CCL11, AGT
